Source: Rummagene, which extracts columns of genes from supplementary tables. Genes are given as human symbols even where the study used another organism, and not in the table's order.

Genes (504): VWF, HLA-B, NUCLEOLIN, CPN1, VNN1, GSTP1, LGALS1, CFAP54, PROS1, GLG1, AP3B1, UBA1, RPL3, GNB2, NID2, H3-3B, EHD2, CLDN11, MRC2, PIP4K2A, AFP, COL1A1, ITIH3, RPL10, ALDH1A3, RAB7A, EPHA2, APP, FBLN1, SPTAN1, YWHAZ, FAM194C, MYDGF, PYGL, SLIT2, FASN, PLOD1, FLNB, DYNC1H1, IGF2R, PRKCSH, HSPG2, IGF2, RPS8, ANGPT1, CALU, RRBP1, A2M, EEF1B2, RECK, ITIH1, CD151, MXRA5, GPX3, MASP2, CSPG4, F2, SLC16A3, MYO1C, CNDP2, COL1A2, CDC42, EFEMP2, C1R, ATP5PD, FLNA, FCRL6, HSPD1, LAMP1, ANPEP, OGN, CPA1, APOM, ATP5F1A, MYH10, ENO1, BSG, PDIA4, SORD, GAPDH, EIF4A1, PDCD6IP, RRAS, TUBA4A, HLA-A, SLC39A14, IGFBP7, C9, RPL18, HMCN1, AKAP9, LIMS1, ATP2A2, COL6A1, APOC3, ANGPTL4, AP2A1, EEF1G, TUBB3, F3, SDCBP, LTF, H4C6, TAGLN2, HSPA1B, MYL12B, JCHAIN, HBA2, PPIA, TPI1, MAN2B1, CKAP4, CYFIP1, STC1, MTHFD1, KPNB1, PLEC, C1QTNF3, AMBP, MFAP2, COL7A1, ACLY, LTBP3, LAMA4, CCT8, EEF1A1, RELN, HSP90AA1, KRT8, CAPZB, RTN4, RAB14, DNAH14, RAP1B, PLAUR, TIMP2, TPM1, ATIC, NQO1, PLTP, C8B, NID1, PLP2, VCAN, TMED9, FERMT3, RPL23, PLAT, F9, SPOCK1, COL6A2, ACO1, CAP1, ATP2B1, MSN, CLEC11A, CALR, MYOD1, TGFB1, COX4I1, COL4A1, CAVIN1, CLTC, APOA4, ATP1A1, SERPINC1, GPC1, CCN1, COL2A1, RPL14, XYLT1, KRT18, CCDC80, FN1, ITGA5, CTNNA1, CFI, RAC1, MATN2, PFKP, PLOD2, DCN, PXDN, COPG1, PDIA3, ITGB1, KIF5B, RPLP2, SVEP1, LAMA5, ITGB3, LOXL1, FMNL2, PPIB, VCL, DMBT1, NGRN, TUBA1C, RPL12, XPNPEP3, AHNAK, LTBP4, CCT6A, ARFGEF2, SPON2, PCOLCE, CFL1, ADAMTS13, GNG12, COL18A1, COL12A1, ACTG1, FHAD1, PDIA6, GNA12, RPL30, RPS27A, ANXA2, COL8A1, ZNF350, QSOX1, NPM1, BMP1, P3H1, APOE, ACTN1, SERPINF2, APCS, ERCC5, EFEMP1, SRPX, SLC38A2, GLIPR2, PSMA5, RPSA, GNB1, MYL6, IFITM1, MYZAP, THBS3, VCP, COL5A2, MYOF, H2BC18, RALA, RPL28, CCT3, EGFR, P4HA1, ANGPTL2, RPN1, HSD17B12, COL9A1, TPM4, FAP, ACTN4, PTX3, COL6A3, DPYSL3, INHBA, YWHAQ, THY1, IQGAP1, ARPC4, TMSB4X, CAPZA2, PSMC4, CFH, SPP2, LMNA, PAMR1, FST, ENG, SERPIND1, YWHAB, TPM2, ACTR1A, CALD1, UCHL1, APMAP, COL3A1, MASP1, KRT9, ANXA5, POSTN, ADH5, THSD4, TMEM109, ACTR2, LAMC1, CD9, LAP3, PZP, FBN1, CLIC4, HSPA5, F5, LGALS3BP, RAB5C, STK25, ARF3, VPS4B, UGGT1, MMP2, CCT2, GSN, RPL6, CD47, CCDC158, NT5E, EEA1, FBN2, PSMD2, LRP1, PPP1CB, SLC7A1, GALNT2, SLC2A3, HSP90B1, YWHAE, GC, ESYT1, SLC2A1, SPARC, TUBB, EIF3B, IGFBP5, GREM1, KRT19, APOB, CD59, BGN, PRR14L, UBAC2, RAB2B, SPTBN1, C4A, TIMP3, TGFB1I1, ITIH4, FLT1, HP, EDIL3, HSPA9, ADAMTS12, TFPI, SLC1A4, LAMA3, HNRNPU, PDGFRB, ARPC1B, LAMB2, CORO1A, BASP1, H2AC20, VTN, CCT5, CTPS1, NRP1, C5, LTBP2, IGLL5, ACTB, CD44, SERPINA7, LTBP1, COPB2, ACTR3, EVA1B, SLC5A3, ASPH, THBS2, MME, ALDH1A1, MAPK1, VAT1, HSPA8, GFPT1, DNAJB11, ITGA4, HSP90AB1, VIM, ANXA6, SLC7A5, APOH, PRDX6, PRG4, EEF2, RAB10, EMILIN1, PGK1, CCT4, P4HB, RCN1, USO1, PKM, LAMB1, RPS16, EIF3M, ITIH2, LDHA, PSMC3, THBS1, MVP, PSMA3, RPS2, AHCY, RPS9, KRT1, FLNC, LAMA2, PAPPA, F10, FBLN2, AGRN, OLFML3, ARHGDIA, AKR1B1, RPS3A, PSMA6, F13A1, CTHRC1, CLIC1, MDH2, CANX, GNAI2, STC2, REV3L, H1-4, TPBG, ATP5F1B, PTMS, TINAGL1, ALDOA, HSPE1, TUBB8, HBD, RPS5, COPA, SRPX2, PLAU, RCN3, EHD1, PSMD12, FAT1, RETN, S100A6, C3, TFPI2, RPS18, RAB11A, PLOD3, PSMD14, NPEPPS, RPS11, HAUS4, TFRC, ITGA2, PRDX1, CLEC3B, GANAB, RPS3, PSMC1, HSPB1, NAP1L1, ALB, PTK7, SLC25A6, TALDO1, PLG, RAB1A, STOM, LDLR, HYOU1, ALDH1L1, COL11A1, C1S, TIMP1, TMED10, ANXA1, BRCA2, TGM2, IGSF8, NME1, PTTG1IP, SERPINE1, SERPINH1, ITGAV, CAMKK2, MFGE8, CCN2, HRAS, CCT7, C12orf75, LMAN1, ITGA3, RAB40C, PABPC1, OLA1, RPS6, VDAC1, GAS6, TCP1, RAN
Column: ab4c02304_si_002.xlsx-string_mapping-Preferred_Name

Paper: PMC11897944
